Paper: PMC11717493
Gene lists read by software from the paper's tables and supplementary files (Rummagene). Names were converted to human gene symbols, whatever the organism studied; row order is not kept.

Column: PATH-265-226-s002.xlsx-List_of_DEGs-Gene_symbol
Genes (958): WASL GPR12 PTPRT NMNAT2 OLFM2 SLC22A17 EPDR1 OCRL TCAF1 NCAN SCG3 LHX2 CAMSAP2 RFTN2 GABBR1 ATF2 FAXC ELAVL4 ATG2B VASP NAP1L3 BBS7 CP RBFOX1 CNTFR FBXL20 SLC25A4 NDRG2 DNAJC6 WDR17 CIMAP1B SH3BGRL2 LHFPL3 RALGAPB PCSK2 ENTPD3 MYL6 KIF3A CXCR4 CNTN3 ST6GALNAC5 CERS6 PRXL2C TTBK2 SORL1 SGTB ERBB4 NT5DC3 CNKSR2 DUSP8 CADM2 PNMA2 GPR83 ATP6V1G2 TMEM47 ABCA5 SYNGAP1 FMN2 ELMOD1 LRRN1 AMPH ADGRB3 OMG TAF4B PHLPP2 PEG10 SLC25A44 NAPB C11orf87 HEPACAM RAB3A TMEM178B BTRC GNG3 DOCK3 KPNA5 TBC1D24 AHCYL1 ELOVL4 FOS ACSL6 GOT2 B3GALT1 EEF1A2 GDAP1 TMEM38A ARF3 RASGRF1 TNIK GNAL MT3 THY1 CAMK2A SLC35F3 SCN1B GFOD1 YWHAG MEF2C RGS2 TMEM59L TMSB10 NDFIP1 CAMTA2 CAMKK1 KCNC2 CLDN10 CYB5A CNIH2 PIP4K2C LAMP5 SEC61A2 NDRG3 DPYSL2 SRRM4 AHCYL2 SLCO1C1 TXN PAFAH1B1 NCKAP1 KLHDC3 NLK DLG2 GRAMD1B GABRB2 RALGAPA1 NOMO3 IPCEF1 DDN APC AJM1 MRPS30 HS6ST3 MYCBP2 SLC39A10 NEGR1 FBXO3 CAMK2G NIPAL2 SLIT2 SOX5 ANO5 CKMT1B FAM117B PRKACB HMOX1 SMIM13 SEZ6L2 SELENOI SRGN PREPL KIFAP3 SEC61B SERPINI1 GADD45B RAB6A CDH8 GABRA1 SYN2 KCNK1 CARTPT FOXG1 EHD3 FLRT3 AGAP2 ARHGAP44 KCNQ5 NBAS PLPPR5 FRRS1L GSK3B ZBTB18 FAM171A1 RANBP3L MAP1A ARHGEF9 TOX DSCAM KLF12 CDK5R1 KALRN SCAMP1 SCAMP5 CELSR2 GSTA4 SLC8A1 ATRNL1 PRKCA NAP1L2 TPRG1L GLRB PEBP1 OXR1 ARL6IP1 KCNH7 TUBGCP4 ZNF483 SNRPN SHISAL1 IQSEC1 TENM2 ADCY8 ABCC9 ATP6V1H PRDX2 NALF1 SLC9A6 KIAA1549L CH25H DDX24 LINGO2 WASF1 ENSA PHYHIP SYT16 FRMPD4 STXBP6 SYNJ1 REPS2 GABRG2 CCNI ATP1A1 GPR26 C17orf75 CNTN1 WDR7 OGDHL PDP1 RIMS2 SV2A FBXL16 SYT13 ELAPOR1 USP11 VPS13A CBLN4 CD200 NEUROD2 CASD1 IDH3A NSF THEMIS2 SLC6A17 RTN1 TTC33 RPS12 PDK3 PDS5B SIPA1L1 TMEM8B AP3M2 DENND5B TLCD4 ELAVL3 PARM1 FAM168B IER3 STXBP5 RNF11 SLC25A23 BTBD2 ABCD2 SERPINE1 HECTD4 KIF1A FAM171A2 CAMTA1 GABRA2 GUCY1A2 NRSN1 DRP2 SLC35B4 INPP5A CYB5B RB1CC1 LIFR UBQLN2 ATMIN ATL1 NRGN NPTN NRCAM FGF14 CD99L2 STMN2 OR14I1 PIP5K1C ATP8A2 PRKCB PDE7B CAND1 SLC25A40 NFIX SPARCL1 TNPO2 CDS1 IL1R1 CEND1 STAU2 PCDHB14 RASGRF2 MBD5 TMX4 LMBR1 SLC24A2 VXN USP46 ICAM1 ZNF25 EPHX4 TSPYL1 ZDHHC22 RAB6B ATXN7L3B SCN3B XPR1 TESPA1 LMO3 PDZD2 MAPK4 FABP5 CDKL2 RIMS3 FAM163B ADAMTS4 ATP2B1 GLRA3 AAK1 KCNH1 PUM2 CACNA1E DPP6 RFX4 PRPF19 SGIP1 SCG5 GABRD SYN3 APBA1 NEFM STEAP2 TMEM150C ARHGAP35 TBC1D30 GDPD1 SYT1 MRPL50 TOMM34 LGI1 RPH3A FUT9 LRRTM4 CADM3 ATG13 DLG4 DLGAP1 NPTX1 CNR1 GHITM ADGRA3 GPR137C HCN1 NECAP1 KIF1B PRKAA2 PDE1B CELF5 NEFH MYH10 S100A6 MTX3 NOVA1 DCLK2 LRRC4C LMTK2 ZNF770 AMIGO1 PURB SV2B AMOT SATB1 RHBDD2 MPPED1 RBFOX2 CLIC1 CDH18 MAST3 STX1B PLEKHA6 SLITRK4 BLTP1 SLC12A5 PGM2L1 ETNPPL DYNC1H1 ATP1A3 NBEA L1CAM CXCL14 CTNND2 NDUFS1 CRPPA DYNC1I1 USP2 RBM3 GALNT17 GABRA4 WASF3 PPP3CB STXBP1 PFKM CA11 ARHGEF12 GRIN2B MARCHF6 RELN C14orf132 GRIA2 LUZP2 ZDHHC21 MFSD6 EFNA5 C2orf80 CAMK2N1 KCNJ3 TMEM65 DOCK9 ANKS1B DYNLT1 KCTD16 TMEM14A CCND2 PSD2 CACNA1A PI4KA GPR22 SERINC3 CRYM CACNA2D1 ADCY2 PGBD5 CCDC177 NGRN PPP4R4 NTRK2 SLC1A2 PPFIA2 RGS7 CHRDL1 ANXA2 BCAN CLVS2 NEFL CDH10 PPP1R15A CDK14 MXRA5 ADAM22 ALDH6A1 UNC79 SYT2 SLC9A7 FLRT2 MYDGF PRKAR2B MSANTD4 NCDN CAMKV SLC35F1 KCNC1 LMBRD2 ARRDC3 CHRNB2 TRHDE RGS7BP WSB2 ACVR1C ARNT2 OLFM3 ZBTB41 SLC6A11 ANXA6 TMEM245 ZER1 COL4A1 DIRAS2 KCNJ6 RND1 NRIP3 DGKI GSTM3 TNR SCRN1 COPZ2 MAGEE1 SLC38A1 DKK3 VWA8 SYN1 CHGA RORB GPM6A REEP5 NAPEPLD CACNG2 PCDH19 CAP2 APBA2 ABAT THRA BSN PCDHB10 CSRNP3 CADPS NSMF STS GUCY1B1 PCDHGC5 ATP1B2 RAPGEF2 GNAO1 CAMK1D RBFOX3 NELL2 ALDOC NDRG4 ADGRL1 NSG2 ADCYAP1R1 NLGN4X ADAM23 MLLT3 TCEAL9 GDA DTNA BCAS3 SORCS1 CACNG3 STOX2 RANBP6 UNC13C PCNX2 MAP2 PINK1 ANK2 PAK1 NR1D1 NEDD4L CDKL5 PLAU PLCB1 EMILIN2 PPP1R9A LPCAT4 NRXN1 GABRA3 POU6F1 CACNA2D3 NR1D2 RAPGEF5 GJA1 ABR C5AR1 SLC6A8 SLC4A8 TTC7B ATP1A2 ATPAF1 ARPC5 EPB41L1 PLPPR4 RUNDC3A CHRM3 TRPM3 CAMK4 GRIN1 CAMKK2 VCPIP1 LRFN1 GRIA4 OXCT1 FZD3 LONRF2 TSC22D1 NFIL3 GLS MAP2K4 SLC41A2 LSAMP CKAP5 RNF157 GAD1 MTCL3 SVOP UCHL1 SACS CALM1 EFR3B RGS4 KSR2 BEND6 PREX2 HK2 FAM107A BTBD3 SCN2A NTRK3 RIMS1 AKAP11 PDE2A SH3GL2 CNTNAP2 CACNB2 KIF3C CHST1 SLC4A10 THBS1 OPHN1 CPE GNAQ TRIL MICU3 DGKB AKT3 PDXP DEPP1 CREG2 C3orf70 SYP FAM217B ITM2C ZYG11B FXYD1 DZIP3 CSTPP1 GRIK2 TMEM35A ACSL3 YPEL3 CHL1 SPHKAP SMARCA2 OLFML2B CYFIP2 LRFN5 SYT4 CARMIL1 GABRG1 ATXN7L3 ADGRV1 FRY FAIM2 NDFIP2 UBR3 BRI3BP MARF1 SPTAN1 CREBBP GPR183 TMEM132B KCNJ10 PAK3 RGPD8 RCAN2 GRIA3 SEPTIN3 MAPK10 GRIN2A BRINP2 HSPA4L BMERB1 ENC1 CCL2 TMOD2 GPR63 CKB GALNT16 TYRO3 GRM5 VAMP1 PLAUR ELAVL2 ENO2 PPP2R2C STRBP CA10 IDS MAST1 ELOVL2 DLG3 REEP1 HSPA12A MTSS2 ACACA CADM1 CADPS2 MAPT RASD1 ADGRL3 RGS5 CIT ELK1 RAP2A NOMO2 ATP9A PPM1L SNTG1 SLC6A1 KCNH5 FAM114A1 SLC6A15 SULT4A1 CASTOR2 CNTNAP1 CLASP1 SNAI1 PRNP CAMK2B FBXW7 KCNN1 MMP16 SPRYD3 ATP2B3 UBE2QL1 NLGN3 SLITRK5 HECW1 ITGA5 CLSTN3 HTT MIB1 SERINC1 RTN3 POU3F3 EPM2AIP1 LDB2 IGIP NACA2 LANCL2 STXBP5L THRB ENPP5 SYNE1 ZFYVE9 INA FAT3 ASPNAT NUAK1 FGF12 KCNS1 HSPB8 MRTFB DAGLA CD44 GPHN PRXL2A ITPR1 KIF5C ABLIM2 KCND2 SCN3A KIAA0319 GABRB1 SEZ6L NUDT11 TMEM63C NRXN3 ZFP36 PTPRZ1 SOCS7 SLC60A1 SHC3 KCNB1 PPM1K KIAA0513 RUSC2 LRP4 NETO2 ATP2A2 PCLO JMY ZNF697 HUWE1 FBXO33 CHML RAB3C SLITRK3 CHIC1 NNT PLEKHM3 HTR2A KCNIP4 ARHGAP32 TSPYL5 SLC2A13 PTPN4 CPEB3 KCNB2 KCNS2 CAMK1G NOMO1 HPCAL4 PEX5L CEBPD KCND3 MYO9A CACNB4 ATL2 HLF SLC1A3 ATCAY KIT IRS2 TMEM145 UNC13A LRRTM2 CYP46A1 CABP1 TRIM37 CDCP1 SEMA6D MED12L MCUB ZNF106 NDST3 TUBG2 KRT222 MAN1A2 TNFAIP3 DNM1 BTBD8 VSNL1 ATP6V0A1 PMP2 ATP6V1A GSK3A CEP126 TANC2 OLFM1 SNAP91 PITPNC1 PTK2B GAD2 EPB41L4B PLIN2 ATP2B2 ZDHHC17 RYR3 SRI FAM169A GABBR2 TMEM130 UBE2K MAP7D2 MAP9 SLC25A27 AFF2 PPP1R16B PABPC1L2B DOK6 GOT1 KCNA3 ANXA1 SLC11A1 SLC15A2 ENHO ACSL1 ASTN1 KLHL24 SOCS3 VAMP2 SLC39A12 FAM234B HCN2 FAM135B MAGI2 FAM171B NCOA1 R3HDM1 GPR37L1 H3C15 DRD1 GPR158 ZNF827 LGI3 FBXO21 ACO2 BTBD10 UNC80 RNF208 TLN2 NOL4 RSPO2 TSC1 FOCAD CXCL2 GPC5 AP2B1 DGKE GBP2 NECAB1 GAN SCN8A DPP10 USP27X RYR2 MADD KLHL42 WDR47 NCS1 OPCML KCNV1 KIF21A LRRC4 MYT1L NISCH SLC1A1 CLSTN1 NKRF CDH13 SCN1A TSPAN7 TAGLN3 CNTNAP5 LRRC8B FXYD7 LRRC7 CHN1 PRICKLE2 CMTM4 PPP3CA ADD2 DCLK1 SHISA4 B4GALT6 ANO3 PPP3R1 AQP4 EPHA4 NFAT5 OSBPL6 SLC4A4 KLK7 SNAP25 PCDH7 MLC1 KCNA2 SLC17A7 ST8SIA3 PPM1A SESN3 ATP1B1 NAMPT ADCY1 SCN2B CXCL8 NALCN CKMT1A NAPG

Column: PATH-265-226-s002.xlsx-PPI_Network-Symbol
Genes (212): ANK2 CAMKK2 NTRK2 PTPRZ1 TESPA1 NDFIP1 OCRL GRIA4 PRKAR2B CACNA2D1 GNAO1 GRIN2B SLC17A7 NRGN PCDH19 ARPC5 WASF3 SCN2A KIF5C NEFM PPP3CA CNTNAP1 ADCY2 SIPA1L1 ACACA CAMK2A RGS5 PPP3CB SCN1B ATG13 PRKACB KCNA3 EPHA4 WASF1 PRKCB CNIH2 TTC7B SNAI1 CALM1 ATP2B3 FXYD1 RYR3 UNC13A ATP1A1 SYNJ1 DRD1 PIP4K2C L1CAM NLGN4X CXCL14 ITGA5 RB1CC1 AHCYL2 NRXN3 RGS7BP STXBP5 RIMS2 GSK3B ITPR1 CXCL2 RAB3A USP46 CAMK2G CAMK4 GDA SYNGAP1 HTT PPP3R1 CACNA2D3 ATP2B1 AHCYL1 LRRC7 PTK2B GNAL ATP1B1 EFNA5 STXBP1 NRXN1 SNAP91 DPYSL2 NCAN NCOA1 SGIP1 BCAN PHLPP2 SCN2B NBAS KIT RASGRF2 INA GRIA2 GSK3A AMPH LRFN1 SV2A SNAP25 THRA ATP1B2 AP2B1 SYP KCNB1 SLC4A4 ADCY8 ADAM23 RAB3C SYN1 PRKAA2 NLGN3 PRKCA NAPB ZDHHC17 GNG3 NSF RCAN2 RGS2 APBA1 VAMP2 SH3GL2 PIP5K1C RYR2 SCN1A DNAJC6 APBA2 APC CACNA1A RGS4 FOS CAMK2B SRI LGI1 AKT3 CDK5R1 ARHGEF12 CYFIP2 GNAQ AMOT NAPG HTR2A EFR3B AAK1 CREBBP SYN2 NCKAP1 DLGAP1 KALRN SCN3A CACNB4 ATP1A2 PTPN4 ATF2 MAPT NDFIP2 NEFH ERBB4 PLCB1 CNTN1 SPTAN1 RGS7 SHC3 RAB6A AKAP11 TSC1 LRRC4C SYT1 CACNG2 ADCY1 STX1B DLG3 ATP1A3 CACNA1E UNC13C GRIA3 DNM1 CAMKK1 GRIN1 ATP2B2 SCN8A ADAM22 FGF14 GRM5 CACNG3 KCNA2 UBE2K PI4KA BTRC CD44 SYT2 DLG4 CXCR4 GPR158 GRIN2A NTRK3 RIMS1 TLN2 NEDD4L NRCAM DLG2 CACNB2 PRNP GRIK2 LRRTM2 RPH3A MAP1A CNTNAP2 NBEA THRB WASL MAP2K4 CLSTN1 NEFL VAMP1 RASGRF1
